Paper: PMC4163350
Source: Rummagene, which extracts columns of genes from supplementary tables. Genes are given as human symbols even where the study used another organism, and not in the table's order.

Column: BMRI2014-787404.nxml--Unnamed_0
Caption: in turn recruits Rad9 and initiates the downstream checkpoint kinase cascade [40, 90, 91] (**Table 1**)  Components of the Saccharomyces cerevisiae DNA damage response pathway and their orthologs in Homo sapiensATMATRMRE11-RAD50-NBS1CHK2CHK1CtIPEXO1BLMDNA2RAD9-RAD1-HUS153BP1; BRCA1; MDC1
Genes (7): ATM, ATR, BLM, CHEK1, CHEK2, DNA2, EXO1
